Paper: PMC4371797
Source: Rummagene, which extracts columns of genes from supplementary tables. Genes are given as human symbols even where the study used another organism, and not in the table's order.

Column: 13148_2015_52_MOESM5_ESM.xlsx-Hypomethylated-UCSC_REFGENE_NAME
Genes (108): ABAT, ACAP3, ADGRA2, AIRE, ALX4, ANKRD33B, ANKRD44, ANTXR2, APCDD1, ARHGEF17, ATP6V0E1, ATPAF2, BHMT, BTBD17, C19orf33, CACNA2D3, CCNO, CDH1, CFAP251, CLDN15, CMYA5, CNTNAP1, CSF1R, CYP11A1, DAB2IP, DDR1, DLEU7, DLGAP2, DMTN, EFNB3, EGFL8, EPHB3, ESRP2, EXOC3L4, FAM163A, FAM170B, FBXL14, GDF2, GNG7, GP9, GRAMD1B, GSTA4, H2BC18, HHIP, HOXA10, HS3ST3B1, IL17REL, IRAK2, ITPKA, KAZALD1, LAMB2, LHFPL2, LOXL2, MDGA1, ME1, MRTFB, MTSS1, MYT1L, NFIX, NHSL1, NODAL, NR5A1, NTF3, OTOF, PACSIN1, PBX1, PBX4, PHLDB1, PLBD1, PLEKHA6, PNMT, PRRT4, RAB11FIP4, RASGEF1A, RCC2, RCOR2, RFLNA, RFX8, RUNX1T1, SALL4, SAXO1, SDK1, SELENOM, SEMA6B, SFTPC, SH3RF3, SKI, SLC30A3, SLC6A17, SOX18, SPON1, SYNGAP1, SYT7, TDRP, TGFBR3, TNXB, TSPAN18, TTLL11, TULP1, UCN, VOPP1, VWF, WNT10A, WNT7B, ZBTB44, ZNF346, ZNF575, ZNF710

Column: 13148_2015_52_MOESM5_ESM.xlsx-Hypermethylated-UCSC_REFGENE_NAME
Genes (55): ADCY3, ADORA2A, ARHGAP45, ARID3A, ARPP21, CCDC33, CD5, CDC42EP1, CHD4, CHD5, CPLANE2, DOCK6, ESPNL, FBRSL1, FITM1, GNG7, GPC2, GRK5, HLCS, IL2RA, IRF8, JARID2, JAZF1, KSR1, LGALS9B, MCF2L, MCF2L2, N4BP3, PLCH1, PLEKHG7, PPP1R10, PSMC5, PTDSS2, PTPN6, RAI1, RARA, RASGEF1A, RGS14, RNF144A, RPH3AL, RUNX1, SLC19A1, SNAP47, SPATA33, SYNDIG1, TMEM140, TMEM63A, TRERF1, TSNARE1, TTF1, TTLL8, UNC93B1, ZBTB12, ZBTB7B, ZC3H12D
